Paper: PMC5297782
Gene lists read by software from the paper's tables and supplementary files (Rummagene). Names were converted to human gene symbols, whatever the organism studied; row order is not kept.

Column: ijms-18-00149.nxml--Biomarker
Caption: than 30% of tumor cells express phenotypic markers of CSC [106], as outlined in **Table 1**  Biomarkers of cancer stem cells (CSC) expressed in cholangiocarcinoma (CCA)CD13CD24CD44CD90CD133EpCAMLaminin-332LGR5NanogSox2
Genes (6): ANPEP, CD24, CD44, LGR5, PROM1, THY1
